Paper: PMC7451015
Source: Rummagene, which extracts columns of genes from supplementary tables. Genes are given as human symbols even where the study used another organism, and not in the table's order.

Column: peerj-08-9595-s001.xlsx-PHOTO_STOMA-Unnamed_1
Caption: Raw data  Click here for additional data file
Genes (5): SP2, ERMAP, HR, SP3, SP1
